Paper: PMC8820870
Gene lists read by software from the paper's tables and supplementary files (Rummagene). Names were converted to human gene symbols, whatever the organism studied; row order is not kept.

Column: 8037488.f1.docx-2-Node1
Caption: Table S1: biological processes of the genes targeted by the compounds; Table S2: molecular functions of the genes interacting with the compounds; Table S3: protein-protein interaction (PPI) status of 10 proteins with coexpression; Table S4: molecular interactions with the best ligand efficiencies for compounds binding with IL1R1 (PDB: 1ITB); Table S5: molecular interactions with the best ligand efficiencies for compounds binding with IRAK4 (PDB: 6EGA); Table S6: molecular interactions with the best ligand efficiencies for compounds binding with MYD88 (4EO7); Table S7: molecular interactions with the best ligand efficiencies for compounds binding with TIRAP (PDB: 4FZ5); Table S8: molecular interactions with the best ligand efficiencies for compounds binding with TLR4 (PDB: 3FXI); and Table S9: molecular interactions with the best ligand efficiencies for compounds binding with TRAF6 (PDB: 3HCT). Figure S1: GC-MS chromatograph of the methanolic extract of Argyreia capitiformis stem; Figure S2: protein-protein interaction (PPI) network of 10 proteins; Figure S3: gene co-occurrence of 10 proteins for Homo sapiens; Figure S4: gene coexpression of 10 proteins in PPI network; and Figure S5: two-dimensional representations of the best ligand efficiencies for compounds binding with IL1R1 (PDB: 1ITB). 3-Furaldehyde (A), 4(1H)-pyrimidinone, 6-hydroxy- (B), catechol (C), hydroquinone (D), phenol (E), sulcatone (F), and aspirin (G) are shown. Figure S6: two-dimensional representations of the best ligand efficiencies for compounds binding to IRAK4 (PDB: 6EGA). 3-Furaldehyde (A), 4-methyl-1,5-heptadiene (B), catechol (C), methylcyclohexane (D), p-vinylguaiacol (E), phenol (F), and aspirin (G) are shown. Figure S7: two-dimensional representations of the best ligand efficiencies for compounds binding to MYD88 (4EO7). (Z,E)-farnesol (A), 2-(2-hydroxy-2-phenylethyl)-3,5,6-trimethylpyrazine (B), 4-methyl-1,5-heptadiene (C), coniferol (D), hydroquinone (E), trans-13-docosenamide (F), and aspirin (G) are shown. Figure S8: two-dimensional representations of the best ligand efficiencies for compounds binding to TIRAP (PDB: 4FZ5). 3-Furaldehyde (A), 4-ethylresorcinol (B), catechol (C), hydroquinone (D), methylcyclohexane (E), phenol (F), and aspirin (G) are shown. Figure S9: two-dimensional representations of the best ligand efficiencies for compounds against TLR4 (PDB: 3FXI). 4-Methyl-1,5-heptadiene (A), catechol (B), coniferol (C), hydroquinone (D), phenol (E), sulcatone (F), and aspirin (G) are shown. Figure S10: two-dimensional representations of the best ligand efficiencies for compounds against TRAF6 (PDB: 3HCT). 2-(2-Hydroxy-2-phenylethyl)-3,5,6-trimethylpyrazine (A), 3-furaldehyde (B), coniferol (C), coumaran (D), phenol (E), sulcatone (F), and aspirin (G) are shown  Click here for additional data file
Genes (9): TIRAP, TLR4, TLR6, IL1R1, TLR5, IRAK2, IRAK4, TLR3, MYD88

Column: 8037488.f1.docx-2-Node2
Genes (9): TLR4, TLR3, MYD88, TLR5, TLR6, TRAF6, IRAK4, TIRAP, IRAK2
